Gene lists read by software from the paper's tables and supplementary files (Rummagene). Names were converted to human gene symbols, whatever the organism studied; row order is not kept.

Genes (7): NOTCH1, MMP2, LIN28A, XIAP, EZH2, MMP9, PTEN
Column: or-42-01-0020.nxml--Downstream_target_s
Caption: treatment strategy (43,44). The miRNAs of lung cancer modulated by curcumin are summarized in **Table I**  Curcumin modulates miRNAs in lung cancerPI3K/AktLIN28AMMP2MMP9Caspase-10XIAPEZH2NOTCH1PTEN

Paper: PMC6549103
